Paper: PMC6337340
Gene lists read by software from the paper's tables and supplementary files (Rummagene). Names were converted to human gene symbols, whatever the organism studied; row order is not kept.

Column: ijms-20-00172.nxml--Unnamed_0
Caption: G-CSF, CCL2, CCL11, MIP-1α, MIP-1β, and CXCL9 in comparison with the wild type controls (**Table 1**)  Serum cytokine profiles in the wild type and the ECKO miceCytokines (pg/mL)G-CSFM-CSFIL-1βIL-2IL-3IL-4IL-5IL-6IL-7IL-10IL-12p40IL-13IL-15IL-17TNF-αChemokines (pg/mL)CCL11CCL2/MCP-1MIP-1αMIP-1βCXCL9/MIGRANTESOthrers (pg/mL)KCLIXIP-10LIFVEGFPAI-1sP-selectin
Genes (17): CALCA, CCL11, CCL5, CXCL10, IL10, IL13, IL15, IL17A, IL2, IL3, IL4, IL5, IL6, IL7, LIF, SERPINE1, VEGFA
